Source: Rummagene, which extracts columns of genes from supplementary tables. Genes are given as human symbols even where the study used another organism, and not in the table's order.

Genes (74): ABI3, ADAP2, AP5S1, APMAP, ARSG, B4GALT3, CAV1, CCR2, CD248, CDA, CEACAM6, CLIC6, CRAMP1, CSF3R, CXCR4, DEF8, DHRS9, DKK3, DSC2, ERN1, ERO1A, FBXO7, FCGBP, FCRL2, GALC, GALE, GGA2, GNA15, HSPA5, HTT, IL17C, KCNJ10, KCNK13, KDM4D, MACROH2A2, MGRN1, MKNK2, MLC1, MRPS18A, MRPS26, NCALD, NDUFS1, NFIB, NPLOC4, NRIP1, NSG1, OCIAD2, PADI2, PADI4, PARP2, PCOLCE2, PGM5, PIP5K1C, PLXDC1, RGS2, RNF144B, RNF217, SHTN1, SLC22A23, SLC25A39, SPRY2, STEAP3, TM4SF19, TMEM44, TPM2, TSSC4, UBXN6, ULK1, UNKL, USP31, VAPB, VNN2, YY1AP1, ZNF469
Column: 41467_2022_31845_MOESM4_ESM.xlsx-Supplementary_Data_2-Schizophrenia
Caption: detecting trait-specific patterns. We performed resampling experiments using trans-eQTL summary statistics reported by eQTLGen consortium**1**  Supplementary Data 1-10

Genes (96): ALDH1A2, ANTKMT, AOAH, ARHGEF10, B9D2, BCL2L2, BLK, BTLA, CASP4, CD248, CD27, CD72, CD74, CD79B, CD83, CHMP7, CLC, CLTCL1, COL9A2, CRTAM, DAD1, EML6, ENTPD6, EOMES, FCGBP, FHIT, FMO5, FOXP3, GNG7, GOLGA2, GPA33, GRK3, HKDC1, ICOS, IL1B, IL2RA, INPP4B, KBTBD11, KLHL14, KLHL6, KMO, LONP2, LRIG1, LRPAP1, MCTS1, MEF2C, MFGE8, MFSD2B, MNAT1, MPHOSPH8, MSC, MYBBP1A, NCALD, NENF, NIBAN3, NOTCH2, NT5E, NTAQ1, ODF2, OSBPL10, OXR1, PAX5, PCNX1, PLPP5, PNOC, PRICKLE1, PRKCA, PTPN6, PYGL, RAB5A, RBM14, RNF41, RPL35, SCRIB, SEC13, SLC9A7, SMOX, ST3GAL4, STAP1, SWAP70, TARBP1, TBC1D4, TCF4, TCL1A, TINF2, TLE2, TMEM260, TPD52, TRABD2A, TRIB2, TSPAN18, UBE2Z, USP11, XBP1, ZCCHC7, ZNF672
Column: 41467_2022_31845_MOESM4_ESM.xlsx-Supplementary_Data_2-Ulcerative_Colitis
Caption: detecting trait-specific patterns. We performed resampling experiments using trans-eQTL summary statistics reported by eQTLGen consortium**1**  Supplementary Data 1-10

Genes (40): ABCB4, ADM, ALOX15, BEND5, CAMK4, CASP5, CCR6, CHSY1, CST7, DENND5B, DHRS13, DHRS9, DLG5, EEIG1, GZMB, HOPX, ITGA6, ITPR1, LARGE1, LRG1, MATK, MOXD1, NDFIP1, NIBAN1, PFKFB3, PLEKHG1, PRF1, PTPRK, RGS9, SEL1L3, STRBP, TCL1B, TECPR2, TGFBR3, THOC5, TIFA, TLR10, TLR6, TMEM185B, VPREB3
Column: 41467_2022_31845_MOESM4_ESM.xlsx-Supplementary_Data_2-Unnamed_7
Caption: detecting trait-specific patterns. We performed resampling experiments using trans-eQTL summary statistics reported by eQTLGen consortium**1**  Supplementary Data 1-10

Genes (28): ADAMTS6, ANAPC13, ARRDC1, ASPRV1, ATAD2B, ATP7B, B4GALT4, BACC1, BRF2, CARS2, CCDC78, CD6, COL5A1, COMMD3, CPEB3, EEA1, EEF1B2, GPM6B, HECW2, OSGIN2, PHF19, PRKDC, RALGPS1, RBMS3, REXO4, RPGR, SEMA3A, TP53
Column: 41467_2022_31845_MOESM4_ESM.xlsx-Supplementary_Data_2-Prostate_Cancer
Caption: detecting trait-specific patterns. We performed resampling experiments using trans-eQTL summary statistics reported by eQTLGen consortium**1**  Supplementary Data 1-10

Genes (15): ALDH4A1, IFIT3, LYAR, MYCL, NDUFS1, NRCAM, PDCL3, PPM1J, RGPD8, RHOU, RNF31, SLC7A5, SMAD3, TTC31, ZNF491
Column: 41467_2022_31845_MOESM4_ESM.xlsx-Supplementary_Data_2-Unnamed_14
Caption: detecting trait-specific patterns. We performed resampling experiments using trans-eQTL summary statistics reported by eQTLGen consortium**1**  Supplementary Data 1-10

Paper: PMC9325868
